Paper: PMC8036650
Gene lists read by software from the paper's tables and supplementary files (Rummagene). Names were converted to human gene symbols, whatever the organism studied; row order is not kept.

Column: cancers-13-01554.nxml--miRNAs_Associated_with_Longer_TTBM
Caption: selected 78 miRNA with previously described involvement in either bone metabolism, oncogenesis, or metastasis (**Table 1**)  Selected miRNAs and geneslet-7a-3p [18,19], let-7a-5p [19,20], let-7g-3p [19], let-7g-5p [19], miR-10b-3p [21,22], miR-10b-5p [21,22], miR-15b-3p [23], miR-15b-5p [23], miR-16-1-3p [24], miR-16-2-3p [24], miR-16-5p [24], miR-17-3p [25], miR-17-5p [26], miR-19a-3p [27], miR-20a-5p [28,29], miR-21-3p [30,31], miR-21-5p [26,30], miR-23a-3p [32,33,34], miR-27a-3p [26,34], miR-28-3p [35], miR-30a-3p [36], miR-30a-5p [36], miR-30b-3p [36], miR-30c-5p [36], miR-30d-3p [36], miR-30d-5p [36], miR-30e-3p [36], miR-30e-5p [36], miR-31-5p [26], miR-33a-5p [37], miR-34a-5p [38], miR-34c-5p [39], miR-125a-3p [26], miR-125a-5p [26], miR-126-5p [26,40], miR-133a-3p [41], miR-135a-5p [42], miR-138-5p [43], miR-139-3p [44,45], miR-139-5p [46], miR-141-3p [47], miR-142-3p [48,49], miR-142-5p [48], miR-143-3p [50,51], miR-143-5p [50], miR-145-3p [50,52], miR-145-5p [50,52], miR-148a-3p [27,53], miR-155-5p [54,55], miR-182-5p [56,57], miR-190a-5p [24], miR-190b [24], miR-200a-3p [58], miR-200a-5p [58], miR-200b-3p [58], miR-200b-5p [58], miR-200c-3p [58], miR-203a-3p [42], miR-204-5p [59], miR-210-3p [55,60], miR-211-5p [59], miR-214-3p [61], miR-214-5p [61], miR-218-5p [62], miR-223-3p [47], miR-223-5p [47], miR-296-5p [27], miR-326 [63], miR-335-3p [18], miR-335-5p [64], miR-378a-3p [24], miR-379-5p [65], miR-409-3p [65], miR-409-5p [65], miR-503-5p [24], miR-542-3p [66], miR-542-5p [67], miR-543 [68]Selected genesProtective for BMBMP7BMPR2FOSNOS3NOTCH1PDCD4SATB2SRCIN1SMAD2SMAD4OPGAssociated with BMCD44CDH11CTGFCXCL8CXCR4DKK1ELK1IL11ITGA3ITGA5ITGB3RUNX2SMAD1TCF7TGIF2TGFB1RANKLRANK
Genes (23): BMPR2, CCN2, CD44, CDH11, CXCL8, CXCR4, ELK1, FOS, IL11, ITGA3, ITGA5, ITGB3, NOTCH1, PDCD4, RUNX2, SATB2, SMAD4, SRCIN1, TCF7, TGFB1, TNFRSF11A, TNFRSF11B, TNFSF11
